Gene lists read by software from the paper's tables and supplementary files (Rummagene). Names were converted to human gene symbols, whatever the organism studied; row order is not kept.

Genes (471): ABAT, ABCG2, ABHD17C, ABRA, ACE2, ACSM3, ACTRT3, ADAMTS1, ADAMTS9, ADAP2, ADIG, ADM, ADRA2A, ADRB1, AIF1, ALDH16A1, ALDH1A3, ALLC, ANGPT2, ANKRD1, ANKRD30B, ANKZF1, APCS, APLNR, APOA1, AQP3, AQP4, ARHGEF19, ARL4A, ARRDC2, ARRDC3, ASPN, ASRGL1, ASTN1, ATP1B3, AXIN1, B3GNT7, BATF2, BATF3, BBOX1, BDKRB2, BDNF, BEX5, BHLHE40, BLNK, BMAL2, BMP2, BMP4, C10orf71, C11orf65, C11orf96, C14orf132, C14orf39, C1QTNF12, C1QTNF7, C1orf105, C3, C4B_2, C5AR1, C5orf46, CA14, CALML5, CALR3, CAPSL, CCDC172, CCDC184, CCL11, CCL13, CCL18, CCL19, CCL2, CCL3L3, CCL8, CCN2, CCNG2, CCR1, CD14, CD1C, CD209, CD248, CD38, CDC7, CDCA2, CDHR1, CDKN3, CEMIP2, CEP192, CFAP119, CFAP54, CHAC2, CHAF1B, CHEK2, CHGA, CHI3L1, CHRDL2, CHRNB4, CHSY3, CLEC4G, CLTRN, CMPK2, CNN1, CNTNAP1, COL28A1, COL8A1, COMP, COPS7B, CORO1A, CPEB4, CPN1, CR1L, CREB3L3, CREM, CSF2, CSF2RB, CTSC, CXCL1, CXCL10, CXCL14, CXCL2, CXCR2, CXCR4, CYP1B1, CYP46A1, CYP4B1, DDC, DDIT4, DHRS7C, DIPK1C, DNM1, DSC1, DTX1, DYNLT5, EFNB1, EGR3, ELANE, ELF3, EMILIN1, EMILIN3, EMP3, ENAM, ENPP6, ENPP7, ETNPPL, EXOG, EXTL1, F13A1, FAM161A, FAM167B, FAM222A, FAM43A, FAM43B, FBXO39, FBXW8, FCER1G, FCGBP, FCGR2A, FCN3, FGF13, FGFBP3, FHL3, FIBIN, FIGLA, FJX1, FKBP5, FKBPL, FNDC1, FOS, FOSL1, FOXO3, FOXO3B, FPR1, FRZB, FUT5, G0S2, GABRB1, GADD45G, GALNT6, GAS2L2, GAS2L3, GFPT2, GLDC, GLI1, GLT8D2, GNA15, GNG13, GNMT, GPAT2, GPR82, GRIK4, GRPR, H2AB1, H2AC15, H3C2, HAS1, HAS2, HBA2, HBB, HCK, HCRT, HIF3A, HK3, HLA-DRB4, HMOX1, HOGA1, HOPX, HPGDS, HPR, IDO1, IFI30, IFNA4, IGFBP3, IGFBP4, IGFLR1, IGSF6, IL17RB, IL18BP, IL3RA, IL4R, IL6, INPP5J, INSL4, IP6K3, IQUB, ISG20, ITGA3, JAK2, JUNB, KCNIP2, KCNJ8, KCNQ2, KCNS1, KLF8, KRTAP4-4, KRTAP4-7, KRTAP5-2, LCP1, LDHA, LDHC, LDLR, LENG9, LGALS9, LIF, LIFR, LILRB2, LILRB5, LIPI, LMNB1, LMNTD1, LNX1, LPCAT1, LPCAT4, LPIN3, LRFN1, LRRC17, LRRN4CL, LSAMP, LTBP2, LTF, LY96, LYVE1, MAMDC2, MAP2, MARCHF11, MARCKSL1, MELK, METTL27, MFAP4, MGST1, MICALL1, MID1IP1, MOG, MRGPRF, MRGPRX4, MSTN, MTARC1, MTURN, MYH6, MYO1H, NAALADL2, NAGS, NAMPT, NAP1L3, NBL1, NCF4, NCKAP5, NEIL2, NEU4, NFKBIE, NGFR, NICOL1, NKG7, NPAP1, NPPA, NPPB, NR4A1, NR4A2, NR4A3, NRARP, NRTN, OGDHL, OIP5, OMD, OR7A17, OSMR, P2RY13, P2RY2, P2RY6, P3H2, PALM3, PARM1, PATL2, PCDH19, PDE4B, PDE7A, PDZD7, PHLDA1, PHYHIP, PIK3R1, PIWIL4, PLA2G2A, PLA2G2F, PLAU, PLK1, PLK2, PLP2, PLSCR1, PNP, POMK, PPAN-P2RY11, PPFIA4, PPM1E, PRAME, PRDM13, PRELP, PRKAG3, PRKCD, PTGDR2, PTGIR, PTGIS, PTX3, PWWP3B, RAB11FIP1, RAB38, RAMP3, RARRES1, RASD1, RASL11B, RBM20, RDH10, RGCC, RNASE2, RNF125, RNF182, RPTN, RRAD, S100A11, S100A12, S100A3, S100A8, S100A9, S1PR3, SACK1F, SAT1, SCGB1A1, SCGB1D2, SCGN, SCN2B, SEC14L5, SELE, SEMA3A, SEMA4B, SERPINA3, SERPINA5, SFRP4, SHCBP1L, SHISA3, SIK1, SIPA1, SLC12A8, SLC16A9, SLC22A4, SLC25A25, SLC26A9, SLC2A12, SLC2A3, SLC2A4, SLC2A6, SLC30A10, SLC39A12, SLC52A2, SLC5A11, SLC5A6, SLC7A5, SLCO5A1, SLITRK4, SMTNL2, SOCS3, SPACDR, SPC24, SPINK5, SPMIP10, SPP1, SSC5D, ST8SIA2, STAT3, STEAP1, SYNE4, SYNGR3, SYNPR, SYT8, TAAR8, TAMALIN, TAS2R5, TCIRG1, TEAD4, TEX101, TEX29, TFPI2, THAP3, THBS2, TIGIT, TIMP1, TIMP4, TK1, TLR1, TLR6, TM4SF1, TMED6, TMEM121B, TMEM132C, TMEM154, TMEM175, TMEM63C, TMEM71, TMUB1, TNFAIP6, TNFRSF11B, TNFSF13B, TNNI1, TNNT1, TOGARAM2, TPX2, TREM1, TRIM47, TSC22D3, TSPAN8, TUBB4A, UCP2, UGCG, UPK3B, USP53, VENTX, VMP1, VN1R2, VNN1, VRTN, WDR83, WFDC1, XAGE2, XCL2, YDJC, ZBTB16, ZDHHC23, ZFAND2B, ZFP57, ZMYND19, ZNF135, ZNF189, ZNF208, ZNF501, ZNF80
Column: Table_2.XLSX-Sheet1-Genes; Table_1.XLSX-DEGs-Genes
Caption: three modules related to the ARVC status were identified (Figure 5A and Supplementary Table **S2**)  DEGs in WGCNA modules  Click here for additional data file

Genes (176): ABAT, ABCG2, ABHD17C, ACE2, ACSM3, ADIG, ADM, ALLC, ANKRD1, ANKRD30B, ANKZF1, APCS, APOA1, ARRDC2, ARRDC3, ASPN, ASTN1, BBOX1, BMP2, BMP4, C10orf71, C11orf65, C14orf132, C1QTNF12, C1QTNF7, C5orf46, CALR3, CCDC184, CCL3L3, CCN2, CCNG2, CD1C, CDHR1, CEP192, CFAP54, CHAF1B, CLTRN, COL8A1, COMP, COPS7B, CPEB4, CSF2, CXCR2, CXCR4, CYP46A1, CYP4B1, DDC, DDIT4, DIPK1C, DSC1, EFNB1, EMILIN3, ENAM, ENPP7, EXOG, FAM161A, FBXW8, FGF13, FGFBP3, FIBIN, FKBP5, FNDC1, FOXO3, FOXO3B, FRZB, FUT5, GABRB1, GADD45G, GAS2L2, GLDC, GLT8D2, GPR82, GRIK4, H2AB1, H2AC15, H3C2, HBA2, HBB, HIF3A, HOGA1, HPR, IGFBP3, INSL4, IP6K3, IQUB, JAK2, KCNS1, KLF8, KRTAP4-4, KRTAP4-7, KRTAP5-2, LENG9, LIFR, LIPI, LNX1, LRFN1, LRRC17, LTBP2, MAMDC2, MAP2, MFAP4, MRGPRX4, MSTN, MTARC1, MTURN, NAALADL2, NAP1L3, NCKAP5, NEU4, NKG7, NPAP1, NPPA, NPPB, OGDHL, OMD, OR7A17, P2RY13, P3H2, PALM3, PARM1, PCDH19, PDE7A, PHLDA1, PIK3R1, PIWIL4, PPFIA4, PPM1E, PRELP, PTGDR2, PWWP3B, RAB11FIP1, RASD1, RASL11B, RBM20, RGCC, RNF125, RNF182, SCGN, SCN2B, SFRP4, SHCBP1L, SHISA3, SLC16A9, SLC26A9, SLC2A12, SLC2A4, SLC5A11, SLITRK4, SPACDR, SPINK5, SSC5D, ST8SIA2, SYT8, TAAR8, TAMALIN, TAS2R5, TEX101, THAP3, TIMP4, TMEM132C, TMEM175, TMEM71, TNNI1, TNNT1, TSC22D3, TSPAN8, UPK3B, USP53, VNN1, VRTN, WDR83, ZBTB16, ZNF189, ZNF208, ZNF501, ZNF80
Column: Table_1.XLSX-Up-UpGenes
Caption: selected for network construction under threshold of FDR < 0.05 and |log2FC|>1 (Supplementary Table **S1**)  619 DEGs in ARVC tissues  Click here for additional data file

Genes (295): ABRA, ACTRT3, ADAMTS1, ADAMTS9, ADAP2, ADRA2A, ADRB1, AIF1, ALDH16A1, ALDH1A3, ANGPT2, APLNR, AQP3, AQP4, ARHGEF19, ARL4A, ASRGL1, ATP1B3, AXIN1, B3GNT7, BATF2, BATF3, BDKRB2, BDNF, BEX5, BHLHE40, BLNK, BMAL2, C11orf96, C14orf39, C1orf105, C3, C4B_2, C5AR1, CA14, CALML5, CAPSL, CCDC172, CCL11, CCL13, CCL18, CCL19, CCL2, CCL8, CCR1, CD14, CD209, CD248, CD38, CDC7, CDCA2, CDKN3, CEMIP2, CFAP119, CHAC2, CHEK2, CHGA, CHI3L1, CHRDL2, CHRNB4, CHSY3, CLEC4G, CMPK2, CNN1, CNTNAP1, COL28A1, CORO1A, CPN1, CR1L, CREB3L3, CREM, CSF2RB, CTSC, CXCL1, CXCL10, CXCL14, CXCL2, CYP1B1, DHRS7C, DNM1, DTX1, DYNLT5, EGR3, ELANE, ELF3, EMILIN1, EMP3, ENPP6, ETNPPL, EXTL1, F13A1, FAM167B, FAM222A, FAM43A, FAM43B, FBXO39, FCER1G, FCGBP, FCGR2A, FCN3, FHL3, FIGLA, FJX1, FKBPL, FOS, FOSL1, FPR1, G0S2, GALNT6, GAS2L3, GFPT2, GLI1, GNA15, GNG13, GNMT, GPAT2, GRPR, HAS1, HAS2, HCK, HCRT, HK3, HLA-DRB4, HMOX1, HOPX, HPGDS, IDO1, IFI30, IFNA4, IGFBP4, IGFLR1, IGSF6, IL17RB, IL18BP, IL3RA, IL4R, IL6, INPP5J, ISG20, ITGA3, JUNB, KCNIP2, KCNJ8, KCNQ2, LCP1, LDHA, LDHC, LDLR, LGALS9, LIF, LILRB2, LILRB5, LMNB1, LMNTD1, LPCAT1, LPCAT4, LPIN3, LRRN4CL, LSAMP, LTF, LY96, LYVE1, MARCHF11, MARCKSL1, MELK, METTL27, MGST1, MICALL1, MID1IP1, MOG, MRGPRF, MYH6, MYO1H, NAGS, NAMPT, NBL1, NCF4, NEIL2, NFKBIE, NGFR, NICOL1, NR4A1, NR4A2, NR4A3, NRARP, NRTN, OIP5, OSMR, P2RY2, P2RY6, PATL2, PDE4B, PDZD7, PHYHIP, PLA2G2A, PLA2G2F, PLAU, PLK1, PLK2, PLP2, PLSCR1, PNP, POMK, PPAN-P2RY11, PRAME, PRDM13, PRKAG3, PRKCD, PTGIR, PTGIS, PTX3, RAB38, RAMP3, RARRES1, RDH10, RNASE2, RPTN, RRAD, S100A11, S100A12, S100A3, S100A8, S100A9, S1PR3, SACK1F, SAT1, SCGB1A1, SCGB1D2, SEC14L5, SELE, SEMA3A, SEMA4B, SERPINA3, SERPINA5, SIK1, SIPA1, SLC12A8, SLC22A4, SLC25A25, SLC2A3, SLC2A6, SLC30A10, SLC39A12, SLC52A2, SLC5A6, SLC7A5, SLCO5A1, SMTNL2, SOCS3, SPC24, SPMIP10, SPP1, STAT3, STEAP1, SYNE4, SYNGR3, SYNPR, TCIRG1, TEAD4, TEX29, TFPI2, THBS2, TIGIT, TIMP1, TK1, TLR1, TLR6, TM4SF1, TMED6, TMEM121B, TMEM154, TMEM63C, TMUB1, TNFAIP6, TNFRSF11B, TNFSF13B, TOGARAM2, TPX2, TREM1, TRIM47, TUBB4A, UCP2, UGCG, VENTX, VMP1, VN1R2, WFDC1, XAGE2, XCL2, YDJC, ZDHHC23, ZFAND2B, ZFP57, ZMYND19, ZNF135
Column: Table_1.XLSX-Down-DownGenes
Caption: selected for network construction under threshold of FDR < 0.05 and |log2FC|>1 (Supplementary Table **S1**)  619 DEGs in ARVC tissues  Click here for additional data file

Paper: PMC6291487
